Paper: PMC5893496
Gene lists read by software from the paper's tables and supplementary files (Rummagene). Names were converted to human gene symbols, whatever the organism studied; row order is not kept.

Column: main.nxml--Gene
Caption: this 48 related SNPs were studied [16], [17], [18], [19], [20], [21], [22], [23] (**Table 4**)  Analyzed genes and single nucleotide polymorphism (SNPs)CCL2XRCC1CDH13CDKN2ACCND3GSTP1FAS/CD95BRCA2PRKDC/DNAPKTRPC3/IL2PRF1IL12RB2Casp8PPPDE2/Ku70RB1/LPAR6EGFIL2ABCC5/MRP5GranzymeBKDM4C/GASC1COMTHTR3B
Genes (13): ATM, CHRM3, CRP, CCL5, ABCB1, MMP2, CCL4, EGFR, MTHFR, CYP19A1, FGFR4, ABCA1, XRCC2

Column: main.nxml--Gene_1
Genes (13): EGF, IL12RB2, BRCA2, HTR3B, CCL2, XRCC1, IL2, CDKN2A, PRF1, COMT, CCND3, GSTP1, CDH13
